Paper: PMC6345028 (part 8 of 12)
Source: Rummagene, which extracts columns of genes from supplementary tables. Genes are given as human symbols even where the study used another organism, and not in the table's order.

Column: 13073_2019_615_MOESM5_ESM.xlsx-Cluster_3-Gene
Genes (364): MLST8, ELOVL6, TUBA1B, MYDGF, NUDCD1, ZFHX4, ENO1, STING1, TCF21, NAA38, FXN, PHF5A, C1orf198, ARID1A, UBALD1, USP8, SUPT4H1, WWC2, ANAPC5, SEC13, UTRN, UBE2A, RPL13A, NDUFB2, ATP5F1E, IRF2BP2, CDC42EP1, MMAB, ZFYVE16, RRBP1, NDUFA2, DCK, TRAPPC4, TNIP1, LSM3, NDUFB11, MEIS1, VMA21, METTL3, PTPN11, PIN1, PPT1, SRI, PFN2, GNB4, NPHP3, HNRNPA1, SOX4, AGO1, TCIM, PDIA6, TBX3, SERPINB6, STOML2, ATP5MG, PSME2, PRPF40A, PDLIM1, LUZP1, CREM, UQCR11, HSPE1, ADPRS, AURKAIP1, PRDX1, RABAC1, UBE3A, SNX17, ZNF302, ANXA7, IGF2BP3, THOC2, RPN2, H2AZ1, CA11, TJP1, LYRM4, C5orf24, CENPK, RPN1, TIMP1, ZEB2, MSRB1, DNAJB4, JUP, RAMP2, S100A11, KPNA4, EBNA1BP2, DRAM2, MRPL40, PBDC1, MDFI, TAF12, RNF181, SLC25A36, KCNJ8, CEP162, UBE2F, CAP1, IGF2BP2, WDR1, VAMP5, POLR3D, ZNF43, ATP5PO, SERINC5, MARCKSL1, ODF2, GTPBP10, PRDX2, TCF20, GGCT, ANXA2, C14orf119, DUSP6, COL8A1, NUDT1, MPC2, OST4, GMNN, ANAPC16, HMGB3, TALDO1, DDT, MIF, PABPC5, TUBB4B, RHOA, DCAF7, CLSPN, LIMA1, P4HB, ANKRD50, SMC2, ADAMTS9, METTL5, EIF5A, TOP1, DNAJC7, ITGB1BP1, ZNF263, RPL23, RPS23, ANXA5, CENPX, NFAT5, RNF168, BMS1, NUDT16L1, PTTG1IP, XIAP, NUSAP1, RUVBL1, SEPTIN7, TMEM14C, BUB3, SH3BGRL3, BGN, HSD17B10, LMNA, TUBB6, TK1, SMG1, ARB2A, RPL14, BORCS7, SEC22C, RSRP1, STK25, EIF4A2, SNW1, UBE2R2, DCXR, RHOC, ZBTB43, CAMK2G, CD63, WASF2, FBXO5, LRRC75A, PRKAG1, THOC7, DHX30, HM13, RHBDD2, PSMA1, BCLAF1, ATP5PF, EHMT1, CHMP2A, BMP4, PGK1, NKAPD1, ZNF24, HDGFL3, CKLF, PTPRD, BID, JAM3, PTK7, ADAM10, TGFB1I1, ROCK2, SCAND1, ANP32E, FXYD6, CAMK2N1, SNX18, PRDX5, SDHA, CENPW, RIMOC1, DAZAP2, MYC, EDNRA, MICU2, MAP4K3, MRPS5, TNFRSF19, ARPC3, ATOX1, CYBA, EIF3G, CGRRF1, KRR1, SEPTIN11, EFNB2, PRKDC, NFKBIL1, BIRC2, KMT5B, FOXK1, GET3, SLC35H1, ZDHHC4, SDCBP, PABPC1, NDUFA5, CCT5, MRPL11, COL4A1, SEC11A, MYLK, C1orf54, SNRPD1, OXA1L, JTB, QDPR, RAN, SGCE, CAPZB, SMARCB1, TGFB3, LSM7, NBR1, HERC1, DNPH1, AASDHPPT, SCAF11, SNRNP35, NUTF2, UBE2T, NDUFS5, RAC1, CCNG1, EIF6, ECSIT, TYMP, LPP, RPS3A, MRPS25, FDPS, POLR2I, EFNB1, DKC1, PPIL1, NDUFA8, PRAF2, SKAP2, TCEA2, UBE2D1, ZNF449, RTN4, ISY1, CAVIN3, MEIS2, N4BP2, FZD3, ORAI3, NACA, CTSK, TPM4, COL6A2, ILK, NUP85, TSC22D3, PFN1, LAMTOR5, RPL17, UQCRFS1, PDXDC1, AXL, FUS, DCP2, PAX8, SNAI1, CENPF, CISD1, IDH2, TUBB, NUP62, TAF1C, MORF4L2, NUDT15, MTERF4, TUBB2A, MKI67, IFNAR1, RBX1, HIBADH, TADA3, SLC25A37, STAT3, SYNE2, CETN2, MZT1, TMED4, ROCK1, RAP1A, MYL6, EXOSC7, PPP2CA, PPP1CA, GNB1, LAGE3, LRRFIP1, TXN, HNRNPUL1, DECR1, NHP2, MINDY2, HMGN3, CCDC8, MRPL37, TSEN15, PEX39, CANX, DYNC1LI2, PAPSS1, SAMD1, ZNF326, TIAL1, SOD2, MED8, MTDH, TMEM33, PIK3C2A, VEZT, MDK, GDI2, HOOK2, SPARC, GSN

Column: 13073_2019_615_MOESM5_ESM.xlsx-Cluster_4-Gene
Genes (2273): TMSB15B, NUDT14, VPS13C, AMD1, NIP7, BLCAP, CFAP20, PTPRM, ATP2A2, NIT2, CSRNP1, SH3BGRL3, KHDC4, LYSET, CCDC85B, LRRC41, PLA2G4C, STAP2, C6orf120, MRPL14, TUBB4B, GPX8, MT2A, TMEM204, PCLAF, ESAM, DDX17, DNPH1, NACA, ARHGEF15, TPST1, KLF12, CPAP, RPS25, HOXA7, GASK1B, QDPR, THOC2, IFT22, COL6A3, TPP2, TAGLN2, PRKD2, KLF7, RPA3, SNRNP70, MIDN, GNAI2, TBCD, PPP1R12A, PRRG3, VAT1, PLEKHJ1, STK4, NEK1, COL5A1, ITPRIPL2, PDHX, LRPAP1, FAM204A, NINJ1, VRK3, SEMA3A, NPM3, IFT25, BTBD7, BTN2A1, CNN2, ST3GAL1, HOXC10, CARHSP1, TSPAN3, UGGT2, TNFAIP8, MED4, COX17, IMPACT, BCLAF1, ZC3H13, MSRB3, TAX1BP3, SVIP, DUSP10, GLIPR2, LIPA, CARD19, NDUFA10, NRN1, RPL23, TJP2, RAB5C, TCF21, LIMS1, TKT, SLC41A1, ZFP36L2, PTTG1, OPTN, NOSTRIN, VMA22, SPRED1, GRN, AASDH, OLFML3, PFN1, COG4, MAEA, ERBIN, PHYHD1, CXXC5, BCAP31, HNRNPA0, MARCHF5, ICAM1, EXTL2, TUBA1A, PHYH, RPL14, RGS3, GNG12, LYPLA1, NEK3, CEP135, HNRNPA3, CAVIN2, RPL10A, NDUFB5, CRIPT, SLC39A6, LASP1, NET1, POSTN, MAP4K5, ZFHX3, CLDN11, SMG1, CSTF3, NAV1, SYPL1, PLEKHA1, SEC62, CCNY, DIXDC1, MGST2, SMC5, MAGT1, HECW2, TMOD3, BLVRA, GJA1, RPS26, KIF9, MRPL3, SMDT1, NUPR1, EGR1, HNRNPU, DAAM1, XPA, ANAPC5, RHOJ, CFL1, TMEM216, NOS3, CIBAR1, NCBP2, C1orf21, NUP160, MTFR1L, ALDH1A2, FILIP1L, BCL7A, TMEM205, SNRNP27, COPS2, ACTG1, GNG11, VPS35, OLFML1, JUP, SGK1, DDOST, EIF1, RAB6A, NQO2, SND1, HSPA5, CLPX, SCOC, MYH9, ACAA2, ERF, RAB7A, WLS, FAM13C, NDUFB10, SNRPB, IQGAP1, EFCAB14, PLXND1, TEK, PDS5B, EXOSC3, SLC38A1, CDC27, SPARC, FBXW5, ADGRL4, KDM6B, BID, LSM6, GNPDA1, RTN4, CDK5RAP2, TSPYL1, RPL36, NUDT3, RIPOR1, RAB9A, INTS6, EIF2AK1, ZNF195, LRCH1, DESI2, COA6, EEF1AKMT2, ITGAE, ZNRD2, NID1, PARP14, ATP5F1A, ZFP36, ATG5, MSN, IFI27L2, PEA15, IFNAR1, FH, PHLDA1, CDV3, DERL2, SKAP2, SUMF2, UFD1, DUSP5, MED8, DCLRE1C, RPL29, UBXN1, GADD45A, TMSB15A, TMED2, ARHGEF3, TNC, UAP1, GPATCH8, MFAP1, HNRNPA1L2, ASCC3, SMG7, PLA2G12A, ADAM15, OGN, SNX3, ELMO1, MTMR6, ZCRB1, FRMD8, NCKAP1, UBE2E2, C1orf54, RAB13, CNOT8, LSM5, LUC7L3, ADD1, CRIP2, EHD4, CCDC66, CCN2, LSAMP, ITGA6, SGCE, EIF3F, C1orf198, ST13, DZIP1, RBM41, RANBP1, YME1L1, RAP1A, CCDC174, PPP4R2, LYPLAL1, BIRC6, MYH10, MGP, IMPDH2, RNF213, CAVIN1, IGF1R, CSTB, ETFB, HOXA9, IL11RA, RPL18A, PSMD4, SYNC, NDUFA8, RPL8, MYL12B, RPS14, HMGB2, ARHGEF12, VCAM1, TMEM263, TTL, MED21, ITGA1, STARD9, PGLS, YWHAH, SLK, ATP5F1C, TIMM17B, UBA52, USP31, HDDC2, APEX1, LETMD1, OGG1, ARFIP1, RGL2, NIN, GADD45GIP1, CDCA7L, KITLG, PTCD3, RAB10, RPS10, MAP3K7, NSMCE4A, DPY30, OSTC, MYO10, IER2, MAP3K20, ARHGAP29, JMJD1C, OGA, NAPRT, PRSS23, H1-1, OXCT1, PSIP1, SF3B4, CIAO2A, SLC37A3, ECH1, NPR1, TEAD3, RERG, TMEM109, RPS15A, ANXA4, ATOX1, FBXO17, BNIP2, SH3BGRL, H2AC6, HIGD1A, MYDGF, MRPL19, ORMDL2, BEX3, TMEM9, CANT1, C1QTNF4, AP3S1, CALCRL, FAM107B, ALKBH2, TBC1D1, ADAM10, ARHGEF40, RASL11B, RCC2, TADA3, DEK, GTF2A2, SOD2, AP2M1, MRPL50, APP, CARD8, DUSP11, CBLB, COL12A1, SLC50A1, ING4, PFKL, GGA1, PRTFDC1, TXNDC17, GLT8D1, AGPAT2, COL4A2, WWTR1, MAPK3, SHROOM4, ARHGAP6, DYRK2, MAP4K4, ELOVL5, PEBP1, CHD1, APPBP2, MEA1, ADH5, MYNN, ARHGEF7, ARRDC3, GINS2, KCNJ8, DGKD, PCDH17, PSMB5, PLGRKT, NDRG1, ATP5MG, REST, E2F4, EDIL3, MFNG, PPDPF, ACTR3, CRABP2, PLEKHA5, DCXR, NAT9, SLC25A4, DDX49, LAGE3, PAFAH1B3, CEP85L, ALG2, DHX38, ISCA1, DNAJB6, ZNF91, SPTLC2, ASAP2, MRPL17, RPL31, CCNB1IP1, RPS6KA3, EHBP1, TNIP1, RND3, S100A6, RAF1, CYP1B1, IL3RA, GMCL1, PRR4, EBF1, SMURF2, SDC2, IFI16, MRPL33, SLC35B4, DAB2, PLS3, MNS1, TIMM17A, SOX4, COL9A3, PLAAT3, ITM2A, FKBP7, IGF2, MAPK6, REL, CAND1, TM2D3, AKIP1, SNX17, ZNHIT6, LAPTM5, PNN, TXN, EGFR, PMAIP1, DDX1, PCBP4, HOXC6, DDX5, SP3, CLK1, RBMXL1, NDFIP1, ASPSCR1, FDFT1, TGIF2, PMM1, PSMD2, RPL37A, IDH2, MAP3K13, ATAD2, SFPQ, RPL34, PTP4A3, CBR4, CHD7, PAM, ZSWIM6, CCNB2, SEC61B, OXR1, TSPAN15, DOCK9, MAX, PKIG, SLC25A26, MLLT11, PKN1, ITGA4, IPO11, HAUS1, LYVE1, RPL7, WFDC2, PELO, PLXDC2, IFRD1, ODC1, ADAM17, SNUPN, FOSB, TSC22D3, ROCK2, HACL2, PPFIBP1, H3-3B, PDRG1, ARHGAP35, SAV1, PICALM, ITPRIP, PGRMC1, NID2, ZNF281, CSNK1E, SMC3, ANKRD12, SLC8A1, PPIL3, TARS1, SNCG, RASGRP3, BIN3, CRYZL1, TMEM45A, MAGED1, UMPS, SERINC3, APMAP, ODF2L, KCNE4, RPS11, SSBP2, HMGA2, CYBC1, MAP1B, CCDC8, NAV3, PLK2, CENPH, IRF2, DYSF, LIMCH1, MT-ND2, FOXO1, PNRC1, CTNND1, ACO1, CLEC11A, B2M, RPS12, ZCCHC24, RPS6KA2, CRBN, C1QTNF3, NT5C3B, GSTO1, HLA-C, MDFI, NECAP2, CCNG1, CAPNS1, RPL24, ORMDL3, ID1, PTPRB, ATIC, FLRT3, AIG1, CD55, GNG5, TOP2A, BLVRB, ADCY4, PODXL, RMP64, RHOBTB3, PRMT2, ENTPD1, MIB1, LGALS1, UQCRFS1, GOLIM4, NCSTN, SRPRA, HOXB6, CHRM3, HNRNPC, PTPN11, COL21A1, KBTBD2, BMPR2, AP3D1, FOSL2, MRPS18A, CCSER2, UBA6, PEG10, ACAT2, IRF2BP2, TET1, SCPEP1, SYT1, RPL4, CCDC34, SMAGP, AIF1, PSD3, CKAP2, SYF2, HLTF, FNBP1L, COX4I1, NDUFA11, TSPAN18, ITM2C, CDC42EP1, FRZB, RHOC, MYL6, PIM3, MCAM, ZNF385D, RUNX1T1, ELK3, HLA-A, ARHGDIB, PRPF40A, IL32, UBE2E3, ERP29, PYCR1, CRABP1, HMGN1, MINDY2, KDM2A, VASP, NELFE, CDH11, CPQ, BRD8, XRN2, ATP5F1E, RPS6, GULP1, DST, LPP, ZCCHC17, CDC42EP3, SRP54, PFKM, CHD1L, PRICKLE1, PRKCH, RBPMS, MEIS1, NOTCH2, RAD51AP1, PTPRN2, BAZ1A, GLO1, PIEZO2, FKBP14, CEP15, CBX6, RARG, ATAD1, HOPX, DGUOK, TP53I11, RSRP1, NDUFS4, SBNO1, RBBP7, UBB, NCAM1, SHE, MAD2L2, LSM1, IFT57, S100A4, PLXNB2, NRP2, KGD4, RPL27A, VCF2, CD63, GNA13, GSTP1, DSTN, MRPL52, UQCRH, TRUB2, MCM4, BIN1, AZI2, SEPTIN11, GOLM1, ALCAM, ANGPT1, RPS4X, HSPB1, ARL15, ZMYND11, SNRPD2, HDAC7, SPAG16, WDR26, PSAP, AKT2, FAM217B, WDR45, DICER1, ADISSP, DPCD, HSPA13, DUSP1, FHOD1, GPANK1, YWHAE, MYL12A, PTP4A2, LPAR6, FMNL2, ATM, CTTN, LTN1, TAF7, PDE8A, QPRT, ARL4C, FBN2, MYL9, CCN1, ENOSF1, RPS5, MDH1, CLDN5, MRPL20, NTHL1, PPIA, SNAI2, POLR1F, SERPINB1, HMGXB4, GIMAP4, RNF11, DALRD3, KLHL23, AMOTL1, PCDH12, PARL, BEX1, PPIG, NMI, FIBIN, EIF3L, WWC3, SDE2, WDFY1, NHERF2, BTF3, GIMAP1, POLR2M, MAT2A, DMKN, CDC42BPB, HOXC9, TMEM106C, CADM1, RHOA, RPL39L, CEP95, ZNF714, MSRB1, GPSM3, PRKAB1, MORF4L2, SMARCB1, COPZ1, AGPS, ZNF322, RPF1, DYNC1H1, PDGFRB, EXOSC1, EEF1B2, FSCN1, ARGLU1, MOXD1, SESN3, MAP1A, PDK2, SSBP4, CEBPZ, ZNF92, KIF20B, RPL32, AP4M1, SRD5A3, TMEM167B, NEXN, NFKBIA, ITSN1, CAMLG, ZMAT2, TSPAN13, BCL10, INTS3, KAT6B, MRPS28, PCBD1, INTS14, LDLR, EEF1D, UHMK1, ROBO2, CSNK1A1, PREPL, ERCC6L2, CKLF, EID1, FRYL, DDX21, NOPCHAP1, RPS3, DYNC2I2, TTC3, MAGI1, DPF2, EDF1, RNF7, SGMS1, NDUFS6, ID3, FDPS, YBX1, KIT, SPTSSA, GIMAP6, PKP4, TECR, EIF2D, TMPO, CDC42EP4, NKAPD1, RFXANK, PALLD, RCHY1, GNG2, PEX2, PGM2L1, ATP6V1G1, CD81, CBY1, KIF1B, ZNF704, MSL1, CXCR4, SMIM20, HERC4, TMBIM6, DIPK2B, PCMT1, RPL9, TIMP3, GPX7, TSC22D2, APLP2, SCARB2, CALM2, ECHDC2, LRRC42, TCF4, PIP4P2, DGKH, SOCS3, MPZL1, BRK1, ASAP1, CSAD, HSF2, RPL15, BRD2, RTL8C, NPM1, TUBA1B, CNPY4, SRSF11, IMP3, ACLY, AK3, PUM2, HOXD11, PRPF3, CCNL1, ZNF503, HYAL2, FCHO2, YWHAB, APPL2, DYNC2H1, SMAD1, SH2B3, PTK2, TRIM24, KLHL24, TCEAL7, PSME2, PNISR, HOXA6, TXNL1, MMRN2, IFITM2, SSH2, SOS1, ANP32B, EIF5, MRPL49, SHC1, IKBIP, GAPDH, SMIM12, CDK1, RPS16, DPH3, HBEGF, CAPN2, PHPT1, FKBP10, RAD1, PAK1, SIRT2, ACOT9, RAB11A, RPL6, PPIL1, RSL1D1, ISLR, CLU, ZMYM2, TK1, SDAD1, CCND1, CD200, CEP68, MT1X, FADS1, CRMP1, ARMCX2, ADAMTS1, LIMK2, JADE1, NARF, PDIA4, ACAP2, SELENON, COQ5, BCAS2, TMEM179B, CA2, EFEMP2, HMGB3, RALB, TPM2, ROBO4, GIT2, SESTD1, APLNR, RALA, TM9SF3, CNTLN, LUC7L2, HOXB7, NOP10, TCF12, FAM91A1, ANXA2, GPRC5B, PLEKHO2, EPS8, ENG, CBX5, CNOT6L, GOLT1B, NUP107, DPYSL3, TMEM219, ZNF738, HMGN2, SNX9, CDC23, UBTD1, KDELR1, GNB1, MKRN1, RPL27, CALM1, ALDH7A1, MLST8, EDNRA, C5orf15, HSP90AA1, PLEKHG1, STMN3, NPDC1, GLB1, EPAS1, VMP1, COXFA4, EXT2, TMED1, NAA50, JUND, PSMD13, AHCY, TRIM27, MAP9, H2BC5, ARPC5L, ECHDC1, PIGC, CYCS, RBMS1, CSRP1, YIF1B, UBE2J1, SCP2, ASPM, MYADM, RYBP, DOCK6, RPS19, SNTB2, H1-0, TSLIG1, SMTN, CXADR, SEC61A1, FYN, KDM5B, NR2F1, PFDN5, HAAO, ROR1, CDC37L1, ADK, COL1A2, SFRP2, SRSF10, RXYLT1, AK1, EHMT2, PXN, HIGD2A, HNRNPK, EIF3H, LMBR1L, SMC1A, IER5, H2AJ, ZNF302, S100A10, XIAP, SUCO, STX5, TPM1, ASXL2, LUZP1, SNX2, MGAT1, NDUFS7, NIPSNAP1, FZD1, MGAT2, CIAPIN1, GSTA4, TSN, UCHL1, TBL2, ITGA9, ERV3-1, SCRN2, PGM1, JUNB, PITHD1, PARVB, TMEM69, COTL1, IFT52, ETS1, PSMD8, CNTRL, EPB41L2, RPL22L1, PRDX6, SPARCL1, MACO1, BSDC1, IFNAR2, TSPAN9, RO60, SULT1C4, PLEC, COL1A1, CD83, B4GALT5, CPNE3, UQCRC1, KCTD12, CBR1, MSH6, SPTAN1, DIPK2A, PLIN3, RCN1, LUM, TMEM230, GFM1, MSI2, FAM120AOS, PCDH18, MALSU1, TMEM106B, COL6A1, ITGA8, CRK, UBQLN2, ARLN, BEX2, DHX29, NES, ANAPC13, AGTRAP, LRRC32, LAP3, SLC27A3, RPS27L, USP16, BCAP29, CSPP1, APRT, EIF4A1, MACF1, ISYNA1, SAMD4B, RASSF1, ALX1, MAPRE2, MPHOSPH6, SLC12A2, PTBP3, HHEX, HOXA3, ETV1, VCL, ARID4B, ACTB, SLC25A37, UGDH, U2SURP, DUT, SNCAIP, UNC119, PIK3R1, CENPW, LAMTOR4, TCF3, MYO6, SRSF5, FBLN5, MRPL32, MKNK2, MAP1LC3A, LMO4, RBM4B, TBC1D4, R3HCC1, ZBTB20, CHMP2A, DDX3X, CDH2, GLS, EGLN2, PRMT1, RALBP1, UBA1, CDC42SE1, ASH1L, ITSN2, TSEN34, IVNS1ABP, NFIB, WDR41, CBX1, ARPC3, TMEM98, MLH1, AFAP1L1, UTRN, AP3B1, GGPS1, CCDC82, TSPAN6, SPRY4, FAM162A, CISD2, RPL13A, EXOC5, ACTN1, SMIM26, MYO1C, CFAP36, MLF2, TCTN1, NNAT, PTPN12, ACIN1, RPL3, EXOC7, FGD5, RPL10, ZNF608, DNAJC19, PML, PTPN2, PPP1R16A, SYAP1, MIS18A, USP46, TBC1D20, MFF, RPSA, UBE2C, ZC2HC1A, PPP2R3A, MAPK1, SF3A3, HDAC3, AP2A1, UQCR10, TAOK1, ZFAND5, TIFA, RSL24D1, TRIOBP, SLFN5, CDCA4, LPAR1, VAMP5, PLAT, SHKBP1, UCK1, CHST15, RBBP4, MT-CO3, FN1, SH2D3C, IGFBP4, ITGB1, EIF4E, TRPC4AP, RASAL2, MGME1, MAGED2, NUDT16, SPTBN1, TMED3, LLPH, PPT1, MYL6B, ERH, GPC6, DDR2, CD9, EGFL7, CD34, PSME1, SPINT2, FUCA1, PTPRE, PHF20L1, SMARCAD1, MAST4, SIPA1L2, EIF3E, PBX1, ADRM1, ATP11A, DDIT3, ASL, SRPK1, MRPS18C, SELENOW, MRPS33, DLC1, ARPC5, SNAPC3, FKBP1A, MRPL11, GNPAT, MRPS34, TLE5, EPM2AIP1, SLC35B2, ARPC1A, DOCK1, CDK4, ZNF426, CHD6, MARCHF3, RNASEH1, IGFBP5, ATXN7L3B, TIMM9, IFITM3, LDB2, ITGA2, ZNF512, VPS37B, SH2B1, TUBB2A, PROCR, MRS2, ACTA2, CHID1, GLRX, MT-ND1, SUMO2, MED28, EIF3M, BIRC5, PPP1R18, PDE4D, ZFAND1, H2BC21, VAMP3, TCEA1, PLD3, DGKZ, HLX, PLVAP, DDX6, AP2A2, NEDD9, ID4, RALGDS, ZNF277, TAOK2, SH3BP5, TCEAL5, TNFAIP3, DCN, CMTM7, STING1, COX7A2L, MAP1LC3B, GPATCH2L, HNRNPA1, TGFBI, CXCL12, RPN1, ARHGEF2, KLF10, CALD1, C6orf62, HES1, CAMSAP2, PAX8, RHOG, S1PR3, HOMER3, PPA1, HLA-B, RB1, TBC1D22A, LMNA, KANK3, G3BP2, CASKIN2, TMEM41A, RPL17, EMP2, CDC37, CEP78, IFT81, DKK1, SSR2, NME6, CCDC80, NUMB, GPBP1, PPP1R15A, RIT1, TM4SF18, PMPCA, STX17, MACROH2A2, DNAJA3, SCAND1, KRIT1, TGFBR3, PIGP, ZEB1, TPRKB, BCAM, ORMDL1, F2R, HIPK2, PSMA7, PALD1, MYCT1, FBXL12, GMEB1, HDAC2, ERG28, ATF7IP, ELOVL6, DVL2, CENPK, ATAT1, FDX1, MYLIP, SQSTM1, TMED4, HDAC5, DEDD2, TFPI, TMEM115, SKA2, ENAH, CDKN1A, FZD7, CIRBP, ST6GAL1, MTUS1, FLT4, EI24, SPIN1, TRMT11, CDK17, ILK, SUB1, IGFBP3, NAA38, EMP3, RGS2, PDLIM5, MT-CO1, BIRC2, B3GAT3, PTGR1, COL4A1, COPB1, THBD, CLEC2B, ASH2L, ETS2, TIMCC, KPNA4, CSGALNACT1, BTG2, EFNA4, NOP58, TGFBR2, EFNA1, UACA, HILPDA, GPC3, HNRNPH1, STOM, YES1, USP11, EML4, CKB, TACC1, TIA1, B3GALNT1, VIM, KPNA2, MECP2, MSMO1, CYYR1, SKI, RASIP1, YJU2B, ATP6V1B2, CD99, CREB5, GALM, SUCLG1, ICAM2, HNMT, PPP2CA, SMARCA1, BUD13, SPATA6, IAH1, RPS19BP1, NCALD, SLC25A3, VAMP2, NIBAN2, MIS18BP1, COX14, TTC5, SIGIRR, GPI, OSTF1, JCAD, H2AZ1, RBMX, SFT2D1, SKP1, CMBL, CLIC1, PPIP5K2, TFDP2, TMEM43, COMMD6, G6PC3, TOR1A, AFF3, PTPRG, FBLN1, FAT4, KTN1, GAMT, MRPS14, CETN2, PHAX, VASN, APPL1, STRAP, LYN, SEC14L1, EIF2S3, TSHZ2, TAGLN, CAP1, PRKCSH, NIPSNAP2, KRT18, RFLNB, HSPG2, TMEM128, DRG1, MEF2A, CMTM6, GIT1, EEF1E1, HPF1, EIF1B, CTHRC1, SH3BP2, LAMB2, MED10, MEAF6, PEAK1, FAR2, RPL38, SATB1, NCKAP5L, TMEM18, SLC39A10, ARPC1B, HCFC1R1, ARHGAP18, H4C3, GYPC, LGALS8, BMP4, HMGN3, GSN, ELF2, MPHOSPH10, MCM6, UBE2D3, NUCKS1, FKBP4, FSTL1, FAM229B, RGS16, AP3M2, DZIP3, TMSB10, MTRFR, HERPUD1, PDCD4, SEC11A, ENY2, ATP11C, HOXA5, RHOB, HSPA1A, SETX, ALDH2, PHACTR2, CDK6, PARVA, UBA5, WEE1, NUSAP1, IP6K2, FLOT1, VPS26A, ALDH18A1, MDK, LSM14A, RNF181, CREBZF, PJA1, MYO1B, GNL3, ISG15, CDH5, ITGA5, MTSS1, CLSPN, THY1, OST4, UBE2L6, GRSF1, EIF4E2, SMARCE1, ITPRID2, SERTAD1, RNASEH2B, GOPC, SUCLA2, ANTXR2, FXYD5, ZNF90, SOX7, HSPE1, DPP8, TFPI2, INF2, QKI, RABAC1, LEPROT, PTTG1IP, MTERF2, CD248, PHIP, MFGE8, LTBP4, FBXO5, GRAP, HAPLN1, GUCY1B1, ECE1, PLXNA2, POMP, RPS8, NTRK2, ID2, VPS25, JPT1, EMP1, UGP2, HLA-E, B4GALT1, DAXX, ADI1, CALU, RPL23A, WASF2, RAD21, ELN, DYNLT3, SHISA5, CREM, YIPF6, GON4L, SDCBP, DNAJA1, AP2S1, CCT7, HSPA8, PRDX2, DPH5, SLC4A7, TEX264, BAX, SHISA3, FBXW7, NUCLEOLIN, FCGRT, RPL18, EVL, TMEM100, DUSP6, MRPL28, MRPS30, ARFRP1, ABI3, PCM1, RPS3A, SELENOP, RNASE1, CENPF, SPRTN, B4GALT7, PHLDB1, COL5A2, FLI1, ALDH3A2, ZNF770, CLNS1A, RPL7A, CYBA, WARS1, APOLD1, ATP5MJ, RABEP2, FAM171A1, PDLIM7, NONO, NUDT1, ZKSCAN1, EPS15, FIS1, SHFL, LXN, TCEAL9, RPL21, DPM2, TPX2, CAV1, TMA16, ADGRL2, CALCOCO2, TSPAN4, FAM161A, CUTA, NUDT11, CTTNBP2NL, STX4, EIF2B5, SUPT20H, RPS24, TMEM97, FRMD4A, TRAF7, TUSC3, EPB41, ZNF511, MRPS10, SLTM, BZW2, MRPS7, PIK3R3, RSBN1L, YIPF5, BBLN, TMEM50A, POLR2L, ARHGEF1, SELENBP1, PDLIM2, RPS13, VCAN, ATP1B1, HNRNPR, LRP1, B4GALT3, S100A16, LMO2, FARP1, SMAD9, ALKBH7, CLEC14A, BARD1, NHLRC3, CCDC14, FAM13A, RNF19A, NREP, DDX50, CSNK2A1, ARL3, SOX11, EEF2, BAG3, LDHB, OSBPL1A, EMC10, NCOA3, GPX4, SLC25A11, CFLAR, ARPC2, ACTR1B, FZD4, RAB18, RPLP2, STIM2, UBA2, NDUFC1, IGF1, NOVA2, TPGS2, ESD, EIF3K, LAMC1, TBCA, HIBADH, ATP5IF1, RAC1, RBM7, DUSP23, CST3, CAVIN3, ATAD5, DCAF16, TWSG1, PUS7L, OBI1, AGRN, PHF14, FIGN, CAMTA1, ERG, TIE1, OTUB1, PPIH, MIEN1, ADGRF5, THG1L, TSPO, CKAP4, SPRY1, STMP1, GOLPH3, SH3GL1, GATA3, TRIB2, XPO1, LRRC17, SOCS2, TXN2, SEPTIN7, SRSF1, EMCN, PMEPA1, RAI14, LITAF, RAP1B, SSPN, HEG1, BTBD3, EFNB2, PNPLA4, SNRPE, MAP3K11, ZFTRAF1, ATP1B3, GTF2F1, PRCP, PDLIM4, CNRIP1, GOLM2, TWF2, CPSF3, DARS1, RARRES2, MYCBP2, PPP1R9A, GLOD4, GARRE1, ZNHIT1, PTN, VASH1, SERPINE2, SLC39A7, BTG1, MARCKSL1, LAMTOR2, NOTCH4, PPID, KLF6, MORC3, SLC38A2, IDI1, PLAC9, NOL4L, UBE2D2, LYPD1, NAB2, HLA-DPB1, FBXO11, EFHC1, TSPYL2, DDAH2, HNRNPDL, SERPING1, RPS6KB2, SOX17, SLC2A3, CD109, BICD1, ENC1, DYNC1LI2, GSTM3, PTMA, THSD1, SPAG7, CTSC, POLR2K, SNRNP25, SSR3, MFAP4, PTK7, SMIM8, CTSK, SUPT16H, KIF2A, YBX3, KDSR, CCNK, GTF3C6, RBP1, TMSB4X, BCAR1, FKBP2, NPC2, RAB34, MBNL2, UBL7, PTPRD, ZNF521, SQLE, HLA-DRB1, MAGEH1, TCEAL8, PPP2R2A, CLINT1, IL6ST, HBS1L, DHRS7B, RGS12, MORF4L1, TNFRSF10D, RBM4, GATAD2A, BCL6B, LAMA4, GPX1, FADS2, MND1, NFAT5, IGFBP7, DDRGK1, TM2D2, CDO1, CNOT4, CD74, LRRFIP1, ITM2B, VGLL4, G6PD, TLE1, OLA1, OSBPL9, NDUFB2, ERICH1, TMEM167A, CSTF2T, TIMM8B, ACTR2, CENPM, FAM114A1, TCIM, A2M, TP53BP1, KBTBD7, PPHLN1, FHL2, PCOLCE, SC5D, NUFIP2, ATP5MC3, CD40, C9orf78, SWAP70, ABHD14B, ARMCX1, ZNF24, CMTM3, DERL1, PTP4A1, OARD1, MGST3, ANKRD11, RDX, DNAJC8, JAM3, JAK1, TCF7L2, MAD2L1, MEX3A, RPL5, BASP1, NBAS, STX18, GATA2, ATP6V1D, SERPINB6, ASB8, PFN2, HIKESHI, TPM3, DEGS1, TIMP1, LIMA1, MAGOHB, TIPE1, NOTCH1, NOL7, ANTXR1, SETBP1, ORC4, CPED1, APEH, EMC6, TBX3, SP100, LSM4, GPM6B, RPS27, UBE2W, CASP4, C14orf132, PTGIS, TERF1, RAD50, POLD2, PCDH7, SERTAD3, COPG1, SF3B1, COL15A1, ZWILCH, SMAD5, TUBB6, SLC35F5, AP1S2, SASH1, HPGD, SELENOF, TGFB1, NTAN1, HMGCS1, SPCS3, IARS2, LRRC58, ACADM, CEBPZOS, SH3GLB1, DTX3, NFKB1, ZNF292, GMFG, RPS27A, FLT1, MTA3, RORA, PDGFRA, RPLP0, RPS28, ABL2, ZCCHC9, CKS1B, PYURF, GUK1, SREK1, RPL22, COPB2, PRNP, EEIG1, SNRK, CENPU, USP3, CAPZA1, ZNF83, SLC25A6, ZC3HAV1, CBFB, ARHGAP24, TNFRSF4, ELOF1, TMEM41B, MKI67, SGTA, HOXA10, PCDH9, ELF1, EIF2AK2, TTC14, SRSF6, NUCB1, KDR, CC2D2A, FUOM, RNF111, RLIM, NKAIN4, KLHL9, ABCD4, COQ9, TNFRSF1A, SDF2L1, AURKB, GNB2, RCSD1, CFDP1, INKA1, PDS5A, NIFK, CHST12, TRIM44, CCNB1, CPE, GNAQ, FOS, MOB2, RNF38, ARPC4, RAD23A, UBE2T, EPHB4, MEST, MTLN, AJUBA, ECSCR, MGST1, IER3, ZEB2, PLEKHA4, FXYD6, ARF4, PKM, CYC1, TNFAIP1, HELLS, CLIC4, NR2F2, ORC6, AHNAK, PGD, MOCS2, NR3C1, ARFGEF1, EIF4G2, CDC42EP2, ASAH1, GALNT1, NARS1, PDE1A, RNF146, EZR, SOCS4, PCYOX1, EIF2B2, RAMP2, RPL30, BABAM1, MECOM, FRMD4B, GFOD2, COPS7A, KLHL5, RAPGEF5, TRIP6, C1R, GPAA1, TANC1, COL3A1, FEN1, YWHAZ, URM1, RING1, COL14A1, MAGEF1, SERPINF1, ATL3, RAP2A, SVIL, SEPTIN6, RNF20, FHIP2A, IGBP1, CD93, SRRM1, MPRIP, BNIP3L, HNRNPUL1, MRPS6, MEF2C, DPYSL2, MBIP, PGM3, THUMPD2, PHGDH, TSPAN14, CCPG1, STAG2, AFDN, MOB4, GTF2H5, EIF4A2, SNAPIN, MAPK10, LIFR, SNRPC, SRP9, FAT1, UBE2N, EHD2, MTDH, CAV2, PDLIM1, ARID5B, TUBB, ZDHHC4, COIL, NAP1L1, PPM1F, CDCA7, DNAJC7, KLF3, HSD17B10, SLC40A1
